Paper: PMC13689899
Gene lists read by software from the paper's tables and supplementary files (Rummagene). Names were converted to human gene symbols, whatever the organism studied; row order is not kept.

Column: ADMA-38-e74781-s001.docx-0-S5
Genes (15): RPS28 RPS27 RPS26 HTR1E RPS16 RPS18 RPS29 RPS21 RPS17 FAU RPS20 RPS24 RPS23 RPS25 RPS19
